Paper: PMC9771983
Source: Rummagene, which extracts columns of genes from supplementary tables. Genes are given as human symbols even where the study used another organism, and not in the table's order.

Column: v1.xml-Table_2-Annotated_gene_a
Genes (10): PAXBP1 SRM AGAP1 CSNK1G1 IL5RA NOTCH4 DOCK10 TACSTD2 GCM2 MARVELD2
